Paper: PMC7642822
Gene lists read by software from the paper's tables and supplementary files (Rummagene). Names were converted to human gene symbols, whatever the organism studied; row order is not kept.

Column: fonc-10-01776.nxml--Symbol
Caption: TGFIF2lX, STAT1, STAT3 and TNF-alpha (TNFRSF12A, TRAF2) were all dramatically down-regulated in MCF7-MFF cells (**Table 7**)  Significant changes in other protein levels in MCF7 cells over-expressing mitochondrial fission factor (MFF)Other proteinsMTA1MTA2MTSS1LUCP3TIGARTGFBITGFBR3TGIF2LXSTAT1STAT3OXSR1PCNAHSF1TRAP1CATSOD2TXNRD1GLRX3GSRGSSGSTM3ROMO1SMAD9TXNL1TXNRD2TXNRD3TMX1TMX4TNFRSF12ATNFSF13BTRAF2
Genes (31): MTA1, CAT, MTA2, GSTM3, STAT3, STAT1, TXNRD2, OXSR1, TIGAR, TGIF2LX, TRAF2, SOD2, TXNRD3, UCP3, TXNRD1, GSR, TGFBR3, SMAD9, PCNA, TNFSF13B, TMX4, GSS, TRAP1, TMX1, TXNL1, GLRX3, TGFBI, HSF1, MTSS2, ROMO1, TNFRSF12A
